Paper: PMC3478758
Gene lists read by software from the paper's tables and supplementary files (Rummagene). Names were converted to human gene symbols, whatever the organism studied; row order is not kept.

Column: v1.xml-Table_2-Symbol
Genes (132): ADCYAP1 ADM ANGPTL4 ANKRD37 ANKRD6 AOPEP ARC ARHGEF7 ARID5B ARRDC3 ATF3 BAG3 BAIAP2 BDNF BEND5 BTBD8 CAMKK1 CCN1 CD83 CDKN1A CEBPD CEMIP CH25H CHGB CITED2 CREM CRYM CXCR4 DEPP1 DNAJB1 DNAJB5 DTNA DUSP1 DUSP2 DUSP5 DUSP6 EGR1 EGR2 EGR3 EGR4 EIF4A3 ELL2 ENC1 ERRFI1 FBXO33 FOS FOSB GABRG2 GAD1 GADD45A GADD45B GADD45G GFAP HBA1 HBA2 HBB HBD HES1 HES5 HMOX1 HOMER1 HS3ST2 HSPA1A HSPA1L HSPA6 HSPA8 HSPB3 ID2 IER2 IFRD1 IL1B IL4I1 INHBA JUN JUNB KCNB1 KCNK1 KCNV1 KLF10 LAMB3 LAMP5 LDLR LINGO1 LMCD1 MCL1 MCM6 METRNL NAMPT NEFM NFIL3 NPTX2 NR4A1 NR4A3 NUDT11 PCSK1 PDE4DIP PDP1 PDYN PIM3 PLK2 PLK3 PNOC PTGS2 PTP4A1 RGS1 RGS16 RGS2 SCG2 SECTM1 SERTAD1 SLC25A25 SLC2A14 SLC2A3 SLC39A14 SLN SNTB2 SOCS3 SPNS2 SPRY2 SRGN SST SSTR2 SV2C TAC1 TAMALIN TIPARP TMEM70 TMTC1 TRIB1 TRIM9 UBC ZFP36
